Paper: PMC11755177
Gene lists read by software from the paper's tables and supplementary files (Rummagene). Names were converted to human gene symbols, whatever the organism studied; row order is not kept.

Column: ao4c09930_si_001.pdf-5-numbering_scheme; ao4c09930_si_001.pdf-8-numbering_scheme
Genes (9): C12orf57, C2, C3, C4A, C5, C6, C7, C9, PLAC8
